Paper: PMC11426132
Source: Rummagene, which extracts columns of genes from supplementary tables. Genes are given as human symbols even where the study used another organism, and not in the table's order.

Column: mmc1.docx-2-Genes
Genes (6): HMGCS2 B2M BCKDHB CBR3 ALDH1L1 OXR1
